Source: Rummagene, which extracts columns of genes from supplementary tables. Genes are given as human symbols even where the study used another organism, and not in the table's order.

Genes (7): WWOX, HS6ST3, NPAS3, FHIT, CNTNAP2, NTM, RBFOX1
Column: mst023.nxml--Gene_Symbol
Caption: 7 human RefSeq genes from the entire human genome contain 6 or more HAEs (**table 1**)  Genes and Genomic Regions Containing more than 6 HAEsNPAS3FHITRBFOX1WWOXNTMCNTNAP2HS6ST3Genes in IntervalAKAP6, NPAS3NPAS3, EGLN30.9APOB, LOC6459490.8

Paper: PMC3670734
